Source: Rummagene, which extracts columns of genes from supplementary tables. Genes are given as human symbols even where the study used another organism, and not in the table's order.

Genes (1667): AAMDC ABAT ABCA12 ABCA5 ABCA8 ABCC1 ABCC3 ABCC5 ABCF2 ABHD10 ABHD11 ABHD5 ABHD6 ACAD8 ACADSB ACAT1 ACKR1 ACLY ACOT7 ACP5 ACTR1A ACTR3 ACVRL1 ACY1 ADAM19 ADAMDEC1 ADAMTS1 ADAP2 ADCY2 ADCY3 ADD1 ADD3 ADGRA2 ADGRF5 ADGRL2 ADGRL4 ADRA2A ADRB2 AFF1 AGFG2 AGO2 AGPAT5 AGTR1 AHCY AHCYL2 AK2 AKAP13 AKR1B10 AKR1C3 AKT3 ALAD ALAS1 ALCAM ALDH1A3 ALDH1B1 ALDH3A2 ALDH3B2 ALDH4A1 ALDH6A1 ALDH7A1 ALDOC ALG13 ALMS1 ALOX12B ALOX15B ALOXE3 AMD1 AMMECR1 AMT ANG ANGPT1 ANGPTL4 ANKH ANKHD1 ANKMY2 ANKRD10 ANKRD12 ANKRD28 ANKRD36 ANKRD36B ANKRD6 ANP32E ANXA1 ANXA3 AP1M2 AP1S1 AP2S1 APBB2 APEH APEX2 API5 APOE APOL1 APOL6 APPBP2 AQP1 AR ARAP2 ARB2A AREG ARF3 ARF4 ARG1 ARHGAP12 ARHGAP29 ARHGAP32 ARHGEF10 ARIH2 ARL6IP5 ARMCX1 ARMCX2 ARMCX3 ARPC1A ARPC1B ARPC4 ARSF ASAH1 ASB1 ASCC3 ASPA ASPM ASPN ATG13 ATG14 ATG5 ATP12A ATP13A1 ATP13A3 ATP1B1 ATP2A2 ATP6AP2 ATP6V0D1 ATP6V1B2 ATP8A1 ATRX AURKA AURKB AXL AZGP1 BAMBI BBC3 BBIP1 BBX BCAR3 BCHE BCL11A BCL2 BCL3 BCR BDH1 BDH2 BGN BHLHE40 BHLHE41 BID BIRC5 BLNK BMAL2 BMPR1A BNIP3 BOP1 BRD3 BTAF1 BUB1 BUB1B BUB3 BZW1 C14orf132 C1QBP C1QTNF3 C1R C1orf115 C1orf116 C2orf68 CADM1 CADM3 CALD1 CALHM2 CALML3 CALR CAMK2G CAMK2N1 CAMSAP1 CAND2 CANX CAPN1 CAPN15 CAPN3 CARD14 CARHSP1 CASP1 CASP4 CASP7 CAT CAV1 CBFA2T2 CBLC CBX6 CBX7 CCDC28A CCDC86 CCDC88A CCL2 CCL20 CCNA2 CCNB1 CCNB1IP1 CCNB2 CCND1 CCNE1 CCNE2 CCNF CCPG1 CD164 CD24 CD2BP2 CD34 CD46 CD47 CDC20 CDC25B CDC42BPA CDC42EP1 CDC50B CDCA3 CDCP1 CDH19 CDH3 CDHR1 CDK14 CDK2AP2 CDK5R1 CDKN1A CDKN1C CDKN3 CEBPD CEBPG CENPA CENPF CENPN CENPT CEP290 CEP55 CEP57 CEP68 CERS6 CERT1 CES1 CFAP410 CFAP45 CFLAR CH25H CHAC1 CHI3L1 CHI3L2 CHP2 CHRNA9 CIB2 CKAP4 CKS2 CLASP2 CLCA2 CLCN3 CLDN5 CLDN8 CLEC3B CLEC7A CLIC3 CLIC5 CLPTM1 CLPX CMC4 CNN2 CNNM4 COBL COCH COL11A1 COL16A1 COL21A1 COL6A1 COL7A1 COLEC12 COPZ2 COQ8A CORO1C COX7A1 CPE CPQ CRABP2 CRBN CREBL2 CRISPLD2 CRY2 CSF2RB CSK CSNK1D CSPP1 CST7 CSTB CTNNAL1 CTNNBIP1 CTNS CTPS1 CTSB CTSC CTSD CTSF CTSL CTSV CXCL1 CXCL2 CXCL8 CXCR2 CXCR4 CYB561D2 CYB5R2 CYCS CYLD CYP39A1 CYP4F12 CYP51A1 DAAM2 DBF4 DBN1 DBP DCHS1 DCN DCT DCTN1 DCTN5 DDA1 DDAH2 DDB2 DDI2 DDX18 DDX19A DDX21 DDX28 DDX39A DDX3X DEGS1 DENND1A DEPTOR DERL1 DHCR7 DHRS9 DIO2 DIP2C DIXDC1 DKC1 DKK2 DKK3 DLAT DLC1 DLGAP5 DLX4 DLX5 DMD DMWD DNAJA2 DNAJB1 DNAJB2 DNAJB4 DNAJB6 DNAJC24 DNM1 DNM1L DOCK4 DPAGT1 DPP3 DPT DPYSL3 DR1 DSC2 DSG2 DSG3 DST DSTYK DTL DUOX1 DUSP3 DZIP3 ECM1 ECM2 ECPAS ECT2 EDN1 EFCAB14 EFEMP2 EFHC1 EFHC2 EFHD1 EFHD2 EFNB2 EGFL7 EGLN1 EGLN3 EHBP1 EHBP1L1 EHD1 EHD4 EHF EID1 EIF1AX EIF2B2 EIF3B EIF4A1 EIF4A3 EIF4B EIF4E EIF4EBP1 EIF5 EIF6 ELF3 ELL3 ELOA ELOVL1 ELOVL4 EMCN EMX2 ENGASE ENO1 ENSA ENTREP1 EPB41L2 EPHA1 EPHA2 EPHB2 EPHB6 EPHX1 EPHX2 EPHX3 EPN2 EPN3 EREG ERO1A ESRP1 ESRP2 ETHE1 ETV5 EVC EVI5 EXPH5 EXTL2 EYA2 EZH1 F10 F11R F2R FABP3 FABP5 FAM114A1 FAM117A FAM13A FAM234B FANCF FANCI FARSA FASTKD5 FBLN1 FBLN2 FBLN5 FBXL7 FBXO46 FBXO9 FBXW11 FBXW7 FCGRT FCMR FDPS FEN1 FERMT1 FERMT2 FGFBP1 FGFR1 FGL2 FHL1 FKBP4 FKBPL FLNB FLOT2 FLT3LG FLVCR2 FN1 FNBP1L FOSL1 FOSL2 FOXM1 FOXN3 FOXO1 FRMD4A FRZB FSCN1 FUBP1 FURIN FUT1 FUT3 FUT8 FXYD1 FXYD6 FZD10 FZD5 G3BP2 G6PD GABARAPL1 GABBR1 GABPB1 GAL3ST4 GALE GALNT6 GART GAS1 GAS6 GATA3 GATAD1 GATM GBP1 GCH1 GCHFR GCLM GCN1 GDE1 GDI2 GDPD3 GDPD5 GEM GFOD2 GFPT1 GGA2 GGCT GGH GID8 GIMAP6 GINS1 GINS2 GINS3 GIPC2 GK GLRX3 GLS GLTP GLUL GM2A GMFB GMPPB GNA15 GNAI3 GNB1 GNG11 GOLGA8A GORASP2 GOSR2 GOT1 GOT2 GPC3 GPD1L GPI GPM6B GPN2 GPNMB GPR107 GPR37 GPRASP1 GPRC5B GPRC5C GPX2 GPX3 GRK6 GRPEL1 GSN GSPT1 GSTA3 GSTM1 GSTM2 GSTM5 GTF2H1 GTPBP4 GTSE1 GULP1 GYS1 GZMA GZMB H2AX H2BC5 HACD1 HBEGF HCCS HCFC1R1 HCK HEATR3 HECTD4 HERC5 HERC6 HES1 HEXIM1 HIF1A HIGD1A HK2 HLA-B HLA-DRA HLA-G HLF HMG20B HMGA1 HMGCR HMGCS1 HMMR HMOX1 HMOX2 HNMT HNRNPA3 HNRNPD HNRNPDL HOMER1 HOMER3 HOXC10 HOXC6 HPGD HPGDS HPS4 HPSE HS1BP3 HS3ST1 HS3ST3A1 HSD11B1 HSD17B1 HSD17B11 HSPA12A HSPA1A HSPA4 HSPA4L HSPA5 HSPB2 HSPBAP1 HSPBP1 HSPH1 HTRA1 HTT HUS1 HYAL4 HYI HYOU1 ICAM1 ID1 ID4 IDH3A IDS IER2 IFI16 IFI30 IFI35 IFI44 IFI44L IFI6 IFIH1 IFIT3 IFIT5 IFITM1 IFNGR1 IFRD2 IFT81 IGF1R IGF2BP2 IGFBP5 IL11RA IL13RA1 IL19 IL1RN IL20RA IL32 IL36G IL36RN IL4R ILF3 IMP3 IMPACT INA ING4 INHBB INPP5A INSR IPO4 IRF1 IRF7 IRF9 IRS2 IRX5 ISG15 ISG20 ISG20L2 ITCH ITGB5 ITGBL1 ITIH5 ITM2A ITPKC ITPR2 ITSN1 ITSN2 JADE1 JADE2 JAM2 JAM3 JPT1 JRKL JUNB KANK2 KANSL1L KAT6B KCNAB2 KCNB1 KCNJ15 KCNJ2 KCNK1 KCNMB4 KCNS3 KCTD12 KCTD5 KDELR2 KHDC4 KIF11 KIF14 KIF18B KIF20A KIF2A KIF2C KIF4A KIT KLF2 KLF3 KLF6 KLF9 KLHL18 KLHL24 KLHL27 KLHL7 KLK10 KLK13 KLK6 KLK7 KLK8 KMT2A KPNA1 KPNA2 KPNA4 KRABD4 KRT15 KRT16 KRT17 KRT6A KRT6B KYNU L1CAM LAD1 LAMA4 LAMA5 LAMB2 LAMB4 LAMC2 LAMP3 LANCL1 LANCL2 LAPTM4B LARP4 LARP4B LARP6 LBH LCK LCN2 LDAF1 LDB2 LDB3 LDLR LDLRAD4 LEF1 LEPR LEPROTL1 LGALS8 LGR4 LHFPL6 LILRB2 LIMCH1 LIMS2 LIN7B LIPG LIPT1 LMF1 LMNB1 LMNB2 LMO4 LOX LRP4 LRP8 LRRC17 LRRC20 LRRC59 LRRC8B LSM14B LTB4R LTBP2 LTBP4 LTF LUC7L3 LXN LYN LYST LYZ LZTFL1 MACIR MACO1 MACROD1 MACROH2A1 MAD2L1 MAF MAFF MAGED2 MAGI2 MAL MALL MALT1 MAN1C1 MAP1A MAP1B MAP2K3 MAP2K4 MAP2K5 MAP2K6 MAP3K9 MAP4K3 MAP4K4 MAP7D1 MAPK13 MAPK14 MAPK6 MAPKAP1 MAPRE1 MAPRE2 MAPT MAST2 MATCAP2 MATN2 MBD4 MCAT MCF2L MCFD2 MCL1 MCM10 MCM2 MCM4 MCM5 MCRS1 MCTP2 MDFI MDFIC ME1 MED13L MED6 MED8 MEF2C MEGF6 MEGF9 MEIS1 MELK MEOX2 METRN METTL3 MFAP4 MFAP5 MFN1 MGA MGP MGST3 MIA MIA3 MICALL1 MID1 MID1IP1 MITF MKI67 MLANA MLF1 MLPH MLX MMP1 MMP12 MN1 MOB1A MPDU1 MPDZ MPHOSPH6 MPHOSPH8 MPZL1 MPZL2 MRC2 MRPL12 MRPL4 MRPL42 MRPS12 MRPS14 MRPS7 MRTO4 MS4A2 MSRB1 MSRB2 MST1 MSX1 MT1F MT1G MT1H MT1HL1 MT2A MTMR11 MTSS1 MX1 MXD4 MXRA5 MXRA7 MYBL2 MYC MYCL MYD88 MYDGF MYH10 MYH14 MYH9 MYO15B MYO1B MYO1E MYO5A MYO5C MYOF MYOM2 MYRIP N4BP1 N4BP2L1 N4BP2L2 NAA15 NAB1 NABP2 NADK NAMPT NAP1L2 NAP1L3 NAPA NAPG NAV3 NBEAL2 NCAPG NCBP1 NCBP2 NCLN NDC1 NDC80 NDN NDRG4 NDUFAF4 NEB NEBL NEK1 NEK2 NENF NETO2 NF2 NFE2L3 NFIB NFKB1 NFYC NHLH2 NINJ1 NINL NIP7 NIPAL3 NIPBL NKTR NLRP1 NLRX1 NME1 NMI NOD2 NOLC1 NOP16 NOP2 NOP53 NOVA1 NPM1 NPM3 NPR1 NPR2 NR2F1 NR2F2 NR3C1 NR3C2 NRBF2 NRN1 NRP1 NSD2 NTRK2 NTRK3 NUAK1 NUCKS1 NUDT11 NUDT15 NUDT21 NUP98 NUPR1 NUSAP1 NYNRIN OAS1 OAS2 OAS3 OASL OCA2 OGT OIP5 OLFM1 OLFML1 OLFML2A OLFML3 OMD OPTN ORAI3 OSBPL1A OSBPL3 OSER1 OSR2 OTUB2 OXR1 P2RY14 P2RY2 P3H4 P4HA2 P4HB PAFAH1B1 PAIP2B PAK6 PALM PALMD PALS1 PAM PAMR1 PAN2 PANX1 PAPOLG PARD3 PATZ1 PBK PBX1 PBXIP1 PCDH9 PCLAF PCLO PCOLCE2 PCSK2 PCSK7 PCYT1A PDCD11 PDCD4 PDE2A PDE4DIP PDGFA PDGFC PDGFD PDGFRB PDGFRL PDIA4 PDIA6 PDPN PDS5A PDS5B PDSS1 PDXK PDZD2 PDZK1IP1 PEA15 PECAM1 PEG3 PER1 PEX13 PEX3 PFKP PGAP1 PGD PGF PGK1 PGRMC2 PHB1 PHF1 PHF3 PHLDA1 PHLDA2 PHYH PHYHIP PI3 PI4K2A PI4KB PIGC PIK3C2G PIK3CB PIK3IP1 PIK3R1 PITPNA PKD1 PKP1 PKP3 PLA2G3 PLAGL1 PLAGL2 PLAT PLBD1 PLCB1 PLCB4 PLCD1 PLCXD1 PLD2 PLEKHA5 PLGRKT PLK2 PLP1 PLPP3 PLSCR1 PLSCR4 PLXNA2 PMM2 PMP22 PNISR PNO1 PNPLA6 POLR1G POLR3G PON2 POR PPAN PPARD PPFIBP1 PPIF PPM1G PPOX PPP1R12A PPP2CA PPP2R2B PPP3R1 PPP4R1 PPP6C PPRC1 PRC1 PREB PRELP PRKAR1A PRKCA PRKCB PRKD1 PRKDC PRMT1 PRMT2 PRMT3 PRMT5 PRR15L PRR4 PRSS1 PRSS2 PRSS22 PRSS3 PRSS53 PRSS8 PSD3 PSIP1 PSMC3 PSMC4 PSMD12 PSME2 PSME3 PSME4 PSTPIP2 PTBP1 PTBP3 PTCH1 PTGER3 PTGES2 PTP4A1 PTPN21 PTPRE PTPRM PTS PTTG1 PUDP PUM3 PXMP4 PYGL QRSL1 QSOX1 R3HDM4 RAB11FIP2 RAB1A RAB22A RAB25 RAB27A RAB27B RAB31 RAB33B RAB38 RAB5A RAB5IF RAB7A RABGAP1L RABGGTA RABIF RAC2 RAD51 RAD51AP1 RAI14 RAI2 RALGDS RAMP2 RAN RANBP1 RANBP9 RAPGEF3 RAPGEF4 RASA4 RASGRP1 RBM47 RBM5 RC3H2 RCAN2 RCN3 RCOR1 RDX RECK REEP1 REEP5 REL RELA RFC3 RGL1 RGS1 RGS13 RGS20 RGS5 RHCG RHOB RHOBTB1 RHOBTB3 RHOG RHOT1 RIGI RIOK3 RIOX2 RIT1 RNASE4 RNASEH1 RND3 RNF126 RNF19B RNF43 RORA RPL31 RPP40 RPRD1A RPS27L RPS6KA4 RPS6KB2 RRAGD RRBP1 RRM2 RRP15 RRP9 RSRP1 RTCA RUFY3 RUNDC3B RUNX1T1 RUVBL1 RXYLT1 S100A12 S100A2 S100A4 S100A7 S100A8 S100A9 S100P SAMD9 SAP18 SAR1A SATB2 SBNO2 SCCPDH SCEL SCNN1B SCO2 SCPEP1 SDC2 SEC14L1 SEC23B SEC24A SELE SELENBP1 SELENOP SEMA3B SEMA5A SERPINA1 SERPINA3 SERPINA5 SERPINB1 SERPINB13 SERPINB3 SERPINB4 SERPINB8 SERPINB9 SERPINI1 SESN1 SFN SFT2D2 SFXN1 SFXN3 SGCD SGCG SGK1 SH2D4A SH3BGRL3 SH3GLB2 SH3PXD2A SHB SHC1 SHCBP1 SHMT2 SHOX2 SHROOM2 SIRPA SKAP2 SLC14A1 SLC16A1 SLC16A6 SLC18A2 SLC1A1 SLC20A1 SLC20A2 SLC22A3 SLC22A5 SLC23A2 SLC25A11 SLC25A15 SLC25A16 SLC25A28 SLC25A36 SLC26A4 SLC27A3 SLC29A1 SLC2A1 SLC2A4RG SLC35B1 SLC35E1 SLC39A6 SLC44A1 SLC52A2 SLC5A1 SLC5A6 SLC6A14 SLC7A1 SLC7A11 SLC7A5 SLCO3A1 SLCO4A1 SLIT3 SMAGP SMARCA2 SMC2 SMC4 SMIM7 SMOX SMPD1 SMURF2 SNAP29 SNCA SNRPD1 SNTB2 SNX1 SOBP SOCS1 SOCS3 SOD2 SORL1 SORT1 SOSTDC1 SOX10 SOX4 SP110 SPACA9 SPAG9 SPARC SPARCL1 SPATS2L SPC25 SPCS3 SPON2 SPRR1A SPRR1B SPRY2 SPSB3 SPTAN1 SPTLC2 SPTSSA SQLE SQOR SRGAP2 SRI SRM SRP72 SRPK1 SRSF10 SRSF11 SRSF2 SRSF3 SRSF9 SS18 SSBP2 SSPN SSR1 SSX2IP ST14 ST6GAL1 ST6GALNAC2 STAT1 STAT3 STEAP4 STIMATE STK17A STK24 STMN2 STOM STOML2 STX7 SUB1 SUCO SULT2B1 SUSD4 SYBU SYK SYNCRIP SYNE3 SYT17 TACC1 TACC2 TACC3 TANK TAP2 TARDBP TASOR TBC1D17 TCEAL4 TCF4 TCF7L1 TCF7L2 TCN1 TDP2 TEAD4 TFAP2B TFPI TGFA TGFB1I1 TGFBI TGFBR3 TGM1 TGM3 THBD THBS3 THSD7A TICAM1 TIE1 TIGAR TIMM10 TIMM17A TIMP2 TIMP3 TIPIN TJP1 TK1 TK2 TKT TLE1 TLE2 TLE3 TLE4 TM7SF2 TM9SF4 TMBIM6 TMC5 TMCC1 TMED2 TMED5 TMEM165 TMEM185B TMEM255A TMEM40 TMEM47 TMEM51 TMEM80 TMPO TMPRSS11D TMPRSS4 TMSB15B TNC TNFAIP1 TNFAIP2 TNFRSF12A TNFSF10 TNIP1 TNIP3 TNKS TNNT2 TNS2 TNXB TOLLIP TOM1 TOMM22 TOP2A TOR1A TPBG TPPP3 TPX2 TRA2B TRAF5 TRAK2 TRAPPC3 TRAPPC6A TREX2 TRIB2 TRIM14 TRIM16 TRIM2 TRIM22 TRIM23 TRIM52 TRIM62 TRIP13 TROAP TRPC1 TSC22D3 TSFM TSN TSPAN12 TSPAN31 TSPAN4 TSPAN7 TSPAN8 TSR1 TSTD2 TTBK2 TTC28 TTC3 TTC33 TTC39A TTC9 TTK TUBB3 TUBB6 TUBG1 TUFT1 TWF1 TXNIP TYMP TYMS TYR UBE2C UBE2G1 UBE2I UBE2L6 UBE2M UBE2N UBE2S UBL3 UBR5 UCK2 UGCG UGGT1 UPP1 USB1 USP12 USP13 USP2 USP34 USP7 UST VAMP1 VAMP2 VAMP4 VASP VAV3 VCP VDAC3 VEGFA VEGFB VEZF1 VIM VNN1 VPS13D VRK2 VSNL1 VWA5A WBP4 WDR1 WDR12 WDR19 WDR5B WDR77 WEE1 WIF1 WIPF1 WLS WNT5A WNT7B WTAP WWTR1 XAF1 XBP1 XPC XPNPEP1 YIPF6 YKT6 YME1L1 YOD1 YWHAQ ZBED4 ZBED5 ZBTB16 ZBTB20 ZBTB22 ZBTB38 ZBTB7A ZC3H12A ZCCHC24 ZDHHC13 ZDHHC4 ZEB1 ZEB2 ZFAND5 ZFP30 ZFP36 ZFPM2 ZKSCAN1 ZMYM6 ZNF107 ZNF136 ZNF165 ZNF177 ZNF184 ZNF20 ZNF26 ZNF273 ZNF280D ZNF302 ZNF304 ZNF329 ZNF345 ZNF35 ZNF385D ZNF395 ZNF423 ZNF43 ZNF573 ZNF593 ZNF606 ZNF652 ZNF710 ZNF83 ZSCAN16 ZSCAN18 ZWINT
Column: pone.0030308.s004.xls-ResEfal_p05fch2SomeDiff_txt-Symbol
Caption: time points (NL, LS, week 12 and relapse), at FCH≥2 and FDR<0.05, presented in **Table S2**  Differentially expressed genes (DEGs) for patients that experienced a relapse after ceasing efalizumab treatment, between any of the time points (NL, LS, week 12 and relapse), at FCH≥2 and FDR<0.05.(XLS)  Click here for additional data file

Paper: PMC3277585
